Source: Rummagene, which extracts columns of genes from supplementary tables. Genes are given as human symbols even where the study used another organism, and not in the table's order.

Genes (24): ADAMTS4 CCL20 CD83 CXCL2 CXCL8 DUSP8 EREG FOSL1 HBEGF HSPB8 IFRD1 IL1A IL1B IL6 NFATC1 PHLDA1 PLK3 PPP1R15B SAMD8 SLC7A5 STX11 TIGD3 TRIB1 TUFT1
Column: 41598_2020_Article_79434.nxml--Gene
Caption: were differentially expressed upon lung perfusion in PAH and IPF: Tigger Transposable Element-Derived protein **3**  Fold change of genes changed with EVLP (T6 vs. T0)logFCIL6SLC7A5ST13P11CXCL8CCL20IL1AEREGFOSL1DUSP8IL1BCD83TRIB1PHLDA1HBEGFCXCL2PPP1R15BPLK3IFRD1STX11TUFT1HSPB8SAMD8MST1LENSG00000284320TIGD3ENSG00000262660ENSG00000262730ADAMTS4NFATC1

Paper: PMC7804395
